Source: Rummagene, which extracts columns of genes from supplementary tables. Genes are given as human symbols even where the study used another organism, and not in the table's order.

Genes (24): GABRR3, WDR77, CLINT1, ZNF518B, CNTNAP2, DDX18, MXD1, ZDHHC20, MMP21, AKAP11, FUT9, CD93, TGFBR2, ESM1, HS3ST4, IGFBP7, USP24, DGKB, MAP3K7, GPC5, CCDC148, BICC1, TGFBR3, ZRANB3
Column: 1471-2350-12-19.nxml--Unnamed_5
Caption: The results for BUA and SOS are shown in Table **2**  Characteristics of the SNPs and their association with BUA and SOSNearest Gene within 500 kbUSP24TGFBR3WDR77MXD1DDX18ZRANB3CCDC148TGFBR2GABRR3ZNF518BIGFBP7ESM1CLINT1MAP3K7FUT9DGKBFLJ22374CNTNAP2BICC1MMP21ZDHHC20AKAP11GPC5HS3ST4CD93

Paper: PMC3042372
